Gene lists read by software from the paper's tables and supplementary files (Rummagene). Names were converted to human gene symbols, whatever the organism studied; row order is not kept.

Genes (19): CFB, HPN, LCN2, LTF, MCCC2, MT2A, OLFM4, ORM1, ORM2, PDLIM5, PLA2G2A, PSCA, S100A9, SAA1, SERPINA3, SOD2, SPON2, STEAP4, TARP
Column: 12864_2018_Article_4925.nxml--Gene_Symbol
Caption: We listed the top **1**  Top 10 up-regulated and down-regulated genes in prostate cancer samplesTop 10 up-regulated genesPLA2G2AORM1TARPORM2PCA3SPON2HPNSTEAP4MCCC2PDLIM5Top 10 down-regulated genesSERPINA3LTFSAA1LCN2SOD2CFBMT2AOLFM4PSCAS100A9

Genes (55): AKT1, BCKDK, BCR, BRD2, CAMK2B, CDK10, CDK5, CDK8, CHEK1, CHUK, CSNK1D, DAPK1, DMPK, DYRK1A, DYRK1B, EPHB2, ERN1, FGFR1, FLT4, HIPK3, ILK, JAK2, LMTK1, MAP2K3, MAP3K4, MAP3K6, MAP4K2, MAP4K5, MAPK10, MAPK8, MKNK2, NEK4, PAK1, PAK6, PDGFRB, PDK4, PHKG2, PIK3R4, PRKACA, PRKCD, PRKCZ, PTK6, RET, ROCK1, ROCK2, RPS6KA1, SCYL2, SMG1, SNRK, STK39, TGFBR1, TLK1, TRIB3, TRPM7, YES1
Column: 12864_2018_4925_MOESM4_ESM.xlsx-DS_kinases-Table_S4_DS_kinase_genes_detected_by_both_DSGseq_and_DEXseq
Caption: 55 DS kinase genes, each of which has one differentially spliced exon (Additional file **4**)  Table S4. DS kinase genes detected by both DSGseq and DEXseq. (XLSX 18 kb)

Genes (477): AADAT, ABHD17A, ACKR1, ACLY, ACP5, ACSS1, ACTC1, ADAMTS4, ADNP, ADRA2C, ADSL, AFMID, AHCY, AIP, ALDH1B1, ALDOA, ALOX15, AMOTL2, ANAPC5, ANGPTL4, ANP32A, ANXA5, ANXA6, ANXA8L1, AP2S1, APCDD1, APMAP, ARFIP2, ARHGEF25, ARHGEF26, ARHGEF38, ARL6IP1, ARPC3, ARSD, ASB2, ATP11B, ATP1A2, ATP2B4, ATP6V0D1, ATP8A1, AVL9, B3GAT1, BCL6, BEND4, BGN, BHLHE40, BICD1, BMERB1, BMPR1B, BPIFB1, BZW2, C2orf72, CALR, CAV2, CAVIN2, CBLC, CBX7, CCDC124, CCDC125, CCDC69, CCL20, CCL21, CCN1, CCN5, CCND1, CCT2, CCT4, CCT7, CD46, CD59, CD82, CD9, CDKN1A, CENPB, CERS4, CGREF1, CHMP4B, CHRM1, CHRM3, CITED4, CLIC1, CLIC4, CLTC, CMPK1, CNDP2, CNN3, COL18A1, COL4A1, COL9A1, COPB1, COPB2, COPZ1, CORO1C, COX7A2, COX7A2L, CPE, CPNE6, CPNE7, CRABP2, CRAT, CREB3L1, CS, CSF3R, CSPG4, CST2, CSTA, CTSZ, CTXN1, CUX2, CXCL10, CXCL11, CXCL9, CYB5R3, CYP1B1, CYP39A1, CYP4B1, DAPK1, DDOST, DENND2B, DHX15, DKC1, DKK3, DLK2, DMBT1, DMPK, DNAJB5, DOP1B, DPP4, DSG2, DUS1L, EBF4, EDRF1, EFHD2, EFS, EIF2AK1, EIF2S3, EIF3D, EIF3H, EIF3I, EMB, EMP3, EPHA2, F2R, FABP3, FAM107A, FAM3D, FBXO25, FBXW5, FCGBP, FERMT2, FILIP1L, FKBP5, FTL, FZD1, GABARAPL1, GABRB3, GABRP, GAPDH, GAS1, GAS6, GASK1B, GCHFR, GDI2, GFPT1, GGT1, GHR, GLIPR2, GLUD2, GMPR, GNA15, GPR160, GPRC5A, GPRC5B, GPX4, GRHL2, H1-0, H1-2, H2BC21, H4C5, HBB, HDLBP, HEBP2, HID1, HIPK2, HMGCS2, HNRNPF, HOXC6, HOXD9, HS3ST2, HSPA9, HSPD1, ICA1, IDH1, IDH2, IFI27, IL32, IL4R, INMT, INO80E, INSM1, IQGAP2, ISYNA1, ITGA3, ITGA7, ITGB2, ITGBL1, ITIH5, IVD, JPH2, JPH4, KCTD3, KDELR2, KDM1A, KHDC4, KIFC3, KLK12, KRT6B, KRT6C, LAPTM4B, LCAT, LCN2, LGALS3, LILRA5, LMAN1, LRATD1, LRP10, LSAMP, LTF, LUM, LUZP2, LY6D, MAFK, MALT1, MAOB, MAP7, MAZ, MCEMP1, MDH1B, MDH2, METRNL, MIB2, MICALL1, MLEC, MMP14, MPC2, MRGPRF, MRPL45, MRPS33, MSMB, MSN, MUC1, MUC5B, MVD, MVP, MXRA7, MYH9, MZT2A, NACA, NACC2, NBPF11, NBPF14, NCALD, NDUFS8, NEDD4L, NET1, NIBAN2, NINJ1, NKTR, NME1, NOP56, NOS2, NSG1, NT5C, NTN4, NUCLEOLIN, NXPH4, OAS2, OR51E1, ORM1, OST4, P3H2, PABPC1L2A, PABPC1L2B, PAICS, PARK7, PCBD1, PCSK7, PDE3B, PDE4B, PDE9A, PDK4, PDLIM3, PDLIM4, PDXDC1, PER1, PEX14, PGC, PGGHG, PGRMC1, PHB2, PHLDA2, PHLDA3, PILRB, PKD1, PLA2G2A, PLEC, PLN, PLP2, PLPP5, PMEPA1, PNMA1, POLB, POR, PPDPF, PPIA, PPP1R12B, PPP1R12C, PRR16, PRSS22, PSAP, PTGIS, PYGB, QSOX1, RAB11A, RAB25, RAB3D, RABAC1, RABEP1, RAMP1, RANBP2, RAP1GAP2, RASA4, RBFOX3, RBM38, RBM6, RDH10, REG4, RELB, REPS2, RETN, REX1BD, RGCC, RGL2, RGS2, RHOG, RLN1, RNASE1, RNH1, ROR2, RORC, RPL10L, RPL22L1, RPL32, RPL4, RPN2, RPS15, RPS27, RSL1D1, S100A4, SAA1, SCNN1A, SCNN1G, SDC1, SDF2L1, SDK1, SDS, SEC16A, SECTM1, SEL1L, SEL1L3, SEMA3B, SEMA4B, SEMA4G, SEMG2, SERPINA3, SERPINB1, SERPINB4, SERPINB6, SET, SF3B1, SGCA, SH3BGRL, SIDT2, SIVA1, SLC11A1, SLC12A4, SLC16A3, SLC16A5, SLC25A27, SLC25A42, SLC26A2, SLC29A4, SLC35E2B, SLC37A1, SLC39A6, SLC43A2, SLC44A5, SMARCD3, SMIM7, SMOC2, SMPDL3B, SND1, SORBS3, SOX4, SPEG, SPG21, SREBF1, SRF, SRRM2, SS18L2, ST6GAL1, STAB1, STEAP1B, STEAP3, STK39, SULF2, SVIL, SYNJ2BP, TAF1D, TAF7, TBX1, TCEA3, TENT5B, TES, TGFBI, THBS4, TIMP3, TLE2, TLE5, TM9SF2, TMBIM6, TMC5, TMEM106C, TMEM158, TMEM258, TMEM259, TMEM268, TMTC4, TNFRSF12A, TNFRSF19, TNFRSF1A, TNFSF14, TOM1L1, TOMM6, TPD52, TRIP10, TRNT1, TRPV6, TSC22D3, TSPAN4, TTC3, TTLL12, TUBB, TUBB2B, TUG1, TUT7, UBB, UBE2E3, ULK3, VAMP5, VSIG2, VWF, WASHC2A, WFDC1, WHR1, WSB2, ZDHHC9, ZNF121, ZNF185, ZNF207, ZNF432, ZNF511, ZNF587, ZNF613, ZNF614, ZNF672, ZNF875
Column: 12864_2018_4925_MOESM1_ESM.xlsx-DE_genes_with_FDR_0_01-GeneNames
Caption: with p-value < 0.05. Among them, 528 genes are differentially expressed with FDR < **1**  Table S1. DE genes with p-value < 0.05 and FDR < 0.01. (XLSX 448 kb)

Genes (62): AXL, BMPR1B, BRD2, BRSK2, CAMKK2, CDK4, CLK1, COQ8B, CSNK1A1, DAPK1, DAPK3, DDR1, DMPK, EPHA10, EPHA2, ERBB3, FES, FGFR1, FGFR2, FGR, HCK, HIPK2, HIPK3, IGF1R, IKBKB, IKBKE, ILK, INSRR, LATS1, LMTK1, MAP2K2, MAP3K6, MAPK11, MAPK3, MAPK4, MAPK6, MAPKAPK3, MAPKAPK5, MATK, MYLK, NEK3, OSR1, PDK4, PIM3, PINK1, PRKACB, PRKCD, PTK6, ROR2, RPS6KC1, SLK, STK36, STK39, TAOK3, TESK2, TGFBR2, TRIB1, TRIB2, TRIB3, TRIM33, ULK3, WHR1
Column: 12864_2018_4925_MOESM2_ESM.xlsx-DE_kinases_with_p-value_0_05-Table_S2_DE_kinase_genes_with_p-value_0_05_and_FDR_0_01
Caption: DEGseq, we identified 3093 genes as differentially expressed with p-value < 0.05. Among them, 5**2**  Table S2. DE kinase genes with p-value < 0.05 and FDR < 0.01. (XLSX 20 kb)

Genes (16): BMPR1B, CAMKK2, DAPK1, DAPK3, DMPK, EPHA2, ERBB3, HIPK2, ILK, MYLK, PDK4, ROR2, STK39, TRIB1, ULK3, WHR1
Column: 12864_2018_4925_MOESM2_ESM.xlsx-DE_kinases_with_FDR_0_01-GeneNames
Caption: DEGseq, we identified 3093 genes as differentially expressed with p-value < 0.05. Among them, 5**2**  Table S2. DE kinase genes with p-value < 0.05 and FDR < 0.01. (XLSX 20 kb)

Paper: PMC6101066
